Paper: PMC5273802
Source: Rummagene, which extracts columns of genes from supplementary tables. Genes are given as human symbols even where the study used another organism, and not in the table's order.

Column: 13287_2017_Article_477.nxml--Target_name
Caption: are provided in Table 2. Primer sequences for real time-PCR are provided in Table **3**  Sequences of primers against chondrogenic markers in real time-PCRSOX9ReverseACANCOL2A1COMPCOL1A1COL10
Genes (5): ACAN, COL1A1, COL2A1, COMP, SOX9
